Paper: PMC9273894
Source: Rummagene, which extracts columns of genes from supplementary tables. Genes are given as human symbols even where the study used another organism, and not in the table's order.

Column: Table_1.docx-0-Gene
Caption: to human GAPDH. All quantitative PCRs were run in triplicate. Primers are listed in **Supplementary Table S1**  Click here for additional data file
Genes (11): HMGN4 C1orf162 GPN2 GHRHR RASGRP4 S1PR5 BCL3 ZSCAN10 GDPD2 CARNS1 GAPDH
